Source: Rummagene, which extracts columns of genes from supplementary tables. Genes are given as human symbols even where the study used another organism, and not in the table's order.

Genes (7): PRB3, WHR1, C6orf47, MSH5, GPANK1, CLIC1, BAG6
Column: 41598_2024_Article_53877.nxml-Table_3-No

Paper: PMC10853570
